Paper: PMC9219969
Source: Rummagene, which extracts columns of genes from supplementary tables. Genes are given as human symbols even where the study used another organism, and not in the table's order.

Column: antioxidants-11-01078.nxml--Target_Antigen
Caption: at 4 °C with the primary antibody followed by the appropriate peroxidase-labeled secondary antibody (**Table 2**)  List of the antibodies used for the Western-blot analysiseNOSOPA1Cyp1B1PFKFB3Klf2SOD2SOD3gp91phoxp22phoxGAPDH
Genes (7): CYBA, GAPDH, NOS3, OPA1, PFKFB3, SOD2, SOD3
